Gene lists read by software from the paper's tables and supplementary files (Rummagene). Names were converted to human gene symbols, whatever the organism studied; row order is not kept.

Genes (213): ABCA7, ADAMTS3, ADAMTSL2, ADAP1, ADGRE2, ADGRG6, ADPRHL1, AKAP17A, AMY1A, AMY1B, ANO3, ANXA2R, AP2A2, ARHGAP19, ASMT, ASMTL, ATAD3C, B4GALNT4, BRF1, BSN, C10orf90, CBFA2T3, CCDC63, CCNB3, CD300A, CDH7, CELSR1, CES1, CHRNA4, CNTN5, CNTNAP3B, COL21A1, COL6A1, COX19, CPNE4, CRLF2, CSF2RA, CTNND2, CXorf49B, CYLC1, DCDC2, DCLK2, DEFB103A, DEFB103B, DEFB104A, DEFB105A, DEFB106A, DEFB107A, DEFB4A, DHRSX, DIP2C, DMGDH, DMRTC1, DMRTC1B, DPEP1, DUSP22, DYM, EBF2, EPN1, ESRRB, EXD3, FAM156A, FAM236C, FAM236D, FAM240C, FAM86B2, FAM90A10, FAM90A14, FAM90A22, FAM90A23, FAM90A8, FAM90A9, FAM9B, FBXO47, FBXO48, FOXP1, FRG2C, FTCD, GALNT17, GAS6, GNG7, GPIHBP1, GPR173, GPRIN2, GRAPL, HCN1, HERC6, HMGCLL1, IDE, IL3RA, KANK1, KATNAL2, KCNAB2, KCNT1, KIF3B, KLK6, LAMA5, LHFPL3, LHPP, LINGO2, LRRC23, LRRC7, MAP3K15, MAPT, MARS1, MBD3L2, MBD3L3, MBD3L4, MED16, METRNL, MGAM, MGAT5B, MID2, MOCS1, MORN1, MROH1, MRPS22, MUSK, MXRA5, MYRIP, NAIP, NFIC, NLRP9, NPIPA1, NPIPA7, NT5C1A, NXF2, NXF2B, NXN, P2RY8, PAK2, PDGFA, PGAP4, PIGN, PITPNM3, PKD1, PLA2G6, PLCH2, PLXNA4, PNPLA7, PPP2R3B, PRKN, PRKX, PRR20C, PRR20D, PRR23D1, PRR23D2, PSTPIP1, QTGAL, RAB3B, RAP1GAP2, RASA3, RBPJ, RFTN1, RGN, RGPD5, RPH3AL, RTEL1, RUMY3, RUSC2, SAMD12, SBNO2, SEPTIN9, SERF1A, SERF1B, SHOX, SLC25A6, SLC2A5, SLC37A3, SLC38A10, SLCO3A1, SMIM36, SMN2, SNX9, SORCS2, SPAG11B, SPATA31A6, SPATA31A7, SPOCD1, SSX2, SSX2B, SSX4, SSX4B, STK32B, STX8, TBCD, THNSL2, TLL2, TMEM132D, TMEM278, TMPRSS9, TP53TG3B, TP53TG3C, TP53TG3F, TPTE, TRABD2A, TRIM49D1, TRIM49D2, TRIM64, TRPM2, TSPAN3, TTC34, TXNDC16, UNC5D, USP17L3, USP17L7, VCX2, VCX3A, VCX3B, VSIG4, VWA1, ZBTB34, ZPLD1
Column: supp_gr.277334.122_Supplemental_Tables.xlsx-Supplemental_Table_S4-Unnamed_4
Caption: Supplemental Material

Genes (9): ABCA7, EXD3, FBXO48, LHFPL3, MORN1, PLA2G6, RAB3B, THNSL2, TRPM2
Column: supp_gr.277334.122_Supplemental_Tables.xlsx-Supplemental_Table_S6-Unnamed_7
Caption: Supplemental Material

Genes (63): ANO9, ARHGEF35, ATAD3B, ATP8B4, C4B, CBFA2T3, CCSER1, CDC34, CPNE4, CRLF3, CROCC, DIP2C, DMBT1, DMGDH, DPP6, DYNC2I1, EXD3, FAM149A, FAM20C, FHIT, GABRR1, GOLGA6L4, GRAPL, GRID2, GRM7, HLA-B, ITPRID1, KAZN, LGALS9C, MIPOL1, MUC19, MUC4, NBPF1, NLGN4X, OR2G6, P2RY8, PDGFD, PHACTR3, PLCXD1, PTPRF, PTPRN2, RASGRP3, RPH3AL, RPS6KA2, SEMA3A, SGCD, SLC39A8, SPATC1L, SPINK14, SPOCK3, TBC1D32, TMEM242, TMLHE, TPO, TRPC6, TTC34, ULK4, UNC93A, VRK3, WDSUB1, WWP2, XAGE1A, ZNF385B
Column: supp_gr.277334.122_Supplemental_Tables.xlsx-Supplemental_Table_S7-Unnamed_11
Caption: Supplemental Material

Paper: PMC10234299
